Paper: PMC5575416
Gene lists read by software from the paper's tables and supplementary files (Rummagene). Names were converted to human gene symbols, whatever the organism studied; row order is not kept.

Column: ejh-61-3-2826.nxml--Gene
Caption: MMP2 and MMP16 were markedly increased in LPS-G-treated hPDLSCs than in control untreated hPDLSCs (**Table 1**)  LPS-G modulates genes associated with Alzheimer’s disease. NGS data revealed that LPS-G treatment significantly increased the expression of AD-linked genes such as APP, APPBP2, IFNGR1, MMP1, MMP2 and MMP16 in hPDLSCs (Q<0.0001)APPAPPBP2IFNGR1MMP1MMP2MMP16
Genes (6): APP, MMP16, MMP2, MMP1, APPBP2, IFNGR1
